Gene lists read by software from the paper's tables and supplementary files (Rummagene). Names were converted to human gene symbols, whatever the organism studied; row order is not kept.

Genes (601): AAK1 ABRACL ACAP1 AHSA1 AKAP13 AKAP9 ALG13 AMD1 ANAPC16 ANKRD12 ANKRD37 ANP32B APRT AREG ARF4 ARF6 ARGLU1 ARHGDIB ARID4B ARID5B ARIH1 ARL4A ARL4D ARL5B ARL6IP1 ARL6IP5 ARRDC3 ASH1L ATF4 ATP1B3 B2M BAG3 BAZ1A BCAS2 BCLAF1 BIRC3 BRD2 BTF3 BTG1 BTG2 BZW1 C12orf57 C6orf62 CACYBP CALM1 CAPZA1 CCDC59 CCL4 CCL5 CCND2 CCND3 CCNH CCNL1 CCR7 CCT3 CCT4 CD2 CD247 CD27 CD3D CD3E CD3G CD44 CD47 CD48 CD52 CD53 CD55 CD69 CD7 CDC37 CDC42SE2 CDKN1B CEBPZ CELF2 CHD1 CHD2 CHMP1B CHORDC1 CIB1 CITED2 CKS2 CLEC2B CLEC2D CLK1 CMC1 CNBP CNOT6L COMMD6 CORO1A CREM CSNK1A1 CSRNP1 CST7 CTSW CXCR4 CYCS CYRIB CYTIP DAZAP2 DDIT3 DDIT4 DDX17 DDX18 DDX21 DDX24 DDX3X DDX5 DEDD2 DHX36 DNAJA1 DNAJB1 DNAJB6 DNAJB9 DNTTIP2 DOK2 DUSP1 DUSP10 DUSP2 DYNLL1 EEF1A1 EEF1B2 EEF1D EHD4 EIF1 EIF1AX EIF1B EIF3A EIF3E EIF3F EIF3G EIF3H EIF4A1 EIF4A2 EIF4A3 EIF4B EIF4G2 EIF5 EIF5B ELF1 ELOC EML4 EPC1 ETF1 ETS1 EVI2A EVI2B EVL EZR FAM133B FAM177A1 FAM53C FAU FCMR FNBP1 FOXP1 FUS FXR1 FXYD5 FYB1 FYN G3BP2 GADD45A GADD45B GCC2 GIMAP4 GIMAP7 GLA GLIPR1 GMFG GNL3 GNLY GOLGA4 GOLGB1 GPBP1 GPR18 GPR183 GPR65 GPSM3 GSTK1 GTF2B GTF3A GZMA GZMH GZMK H2AX H2AZ1 H2AZ2 H3-3B H4C3 HBP1 HCLS1 HCST HEXIM1 HINT1 HLA-A HLA-B HLA-C HLA-E HLA-F HMGB2 HNRNPA0 HNRNPA1 HNRNPA2B1 HNRNPAB HNRNPC HNRNPDL HNRNPF HNRNPH1 HNRNPH3 HNRNPK HNRNPM HNRNPU HSP90AA1 HSP90AB1 HSPA1A HSPA1B HSPA5 HSPA6 HSPA8 HSPA9 HSPD1 HSPE1 HSPH1 ICAM2 ICAM3 ICOS ID2 IDI1 IDS IER2 IFITM1 IFNG IFRD1 IL2RG IL32 IL7R ILF3 INTS6 IRF1 IRF2BP2 ISG15 ITGA6 ITGB2 ITM2A IVNS1ABP JAK1 JAML JUN JUNB JUND KDM6B KIF5B KLF2 KLF6 KLRB1 KLRD1 KMT2E KPNA2 KRT10 LAPTM5 LAT LBH LCK LCP1 LDHA LDHB LEPROTL1 LIMD2 LRIF1 LRRFIP1 LSP1 LTB LUC7L3 LUZP1 MBNL1 MCL1 METAP2 MORF4L2 MPHOSPH8 MRFAP1 MRPL1 MRPL18 MYADM MYCBP2 MYLIP MZT2A N4BP2L2 NABP1 NACA NAF1 NAMPT NAP1L1 NASP NBEAL1 NCOA7 NDRG1 NELL2 NEU1 NFKBIA NFKBIZ NKG7 NKTR NOP53 NOP56 NOP58 NPM1 NR3C1 NR4A1 NR4A2 NR4A3 NSA2 NSD3 NSMCE3 NUCLEOLIN NUFIP2 NXF1 OCIAD2 ODC1 OFD1 OSER1 PA2G4 PABPC1 PAIP2 PAPOLA PCF11 PCM1 PDCD4 PDE4B PGK1 PIK3IP1 PIK3R1 PIM2 PIM3 PLAC8 PLIN2 PLK2 PMAIP1 PNISR PNN PNPLA8 PNRC1 PNRC2 POLR1F PPIG PPM1K PPP1CB PPP1R10 PPP1R15A PPP1R2 PPP2CA PPP2R5C PRDM2 PRMT9 PRP4K PRPF38B PRPF40A PRRC2C PSIP1 PSMB8 PSMB9 PSME1 PSME2 PTGER4 PTGES3 PTMA PTP4A1 PTPN7 PTPRC RAC2 RACK1 RAD21 RAN RANBP2 RAP1A RASGEF1B RBBP6 RBM25 RBM39 RBM8A RBMX RCSD1 REL RESF1 RGCC RGS1 RGS10 RGS2 RHOH RIPOR2 RLF RNF139 RNF149 RNF213 RNMT ROCK1 RORA RPL10 RPL10A RPL11 RPL13 RPL13A RPL14 RPL15 RPL17 RPL18 RPL18A RPL19 RPL21 RPL22 RPL22L1 RPL23 RPL23A RPL24 RPL26 RPL27 RPL27A RPL28 RPL29 RPL3 RPL30 RPL31 RPL32 RPL34 RPL35 RPL35A RPL36 RPL36A RPL36AL RPL37 RPL37A RPL38 RPL39 RPL4 RPL41 RPL5 RPL6 RPL7 RPL7A RPL9 RPLP0 RPLP1 RPLP2 RPS10 RPS11 RPS12 RPS13 RPS14 RPS15 RPS15A RPS16 RPS17 RPS18 RPS19 RPS2 RPS20 RPS21 RPS23 RPS25 RPS26 RPS27 RPS27A RPS28 RPS29 RPS3 RPS3A RPS4X RPS5 RPS6 RPS7 RPS8 RPS9 RPSA RSL1D1 RSL24D1 RSRC2 RSRP1 RUNX3 SAFB2 SAMSN1 SAP18 SARAF SATB1 SBDS SCAF11 SDCBP SELENOK SELL SEPTIN6 SERBP1 SERINC1 SERP1 SERPINB9 SERTAD1 SF1 SF3B1 SFPQ SH3BGRL3 SKIL SKP1 SLC25A3 SLC2A3 SLTM SMARCA5 SMC4 SMCHD1 SNRPB SNRPB2 SNRPD2 SNRPG SNU13 SOCS3 SOD1 SON SPOCK2 SPRY1 SPTY2D1 SRGN SRRM1 SRRM2 SRSF10 SRSF11 SRSF2 SRSF3 SRSF5 SRSF7 SSR2 STAT3 STK17A STK17B STK4 SUB1 SYAP1 SYNE2 TAF1D TAF7 TAGAP TANK TBC1D10C TCF7 TCP1 TERF2IP TGFBR2 TIPARP TLE4 TLE5 TMA7 TMEM123 TMEM243 TMSB4X TNFAIP3 TNFAIP8 TNRC6B TOB1 TOB2 TOMM7 TOP1 TOPORS TPR TPT1 TRA2A TRA2B TRAF3IP3 TRIR TSC22D3 TSHZ2 TSPYL2 TUBA4A TUBB4B UBA52 UBB UBC UBE2B UBE2D2 UBE2D3 UBE2S USP15 USP16 USP36 UXT VAMP2 VAPA VPS37B WDR74 WIPF1 WSB1 WTAP XBP1 XCL2 XRCC6 YME1L1 YPEL5 YTHDC1 YWHAZ ZC3HAV1 ZFAND2A ZFAND5 ZFP36 ZFP36L2 ZNF207 ZNF331
Column: Table_1.xls-Supplementary_table1-EnsemblID
Caption: patients with PTC were collected and fixed in 10% neutral formalin for immunostaining ( **Supplementary Table 1**)  Click here for additional data file

Genes (602): AAK1 ABRACL ACAP1 AHSA1 AKAP13 AKAP9 ALG13 AMD1 ANAPC16 ANKRD12 ANKRD37 ANP32B APRT AREG ARF4 ARF6 ARGLU1 ARHGDIB ARID4B ARID5B ARIH1 ARL4A ARL4D ARL5B ARL6IP1 ARL6IP5 ARRDC3 ASH1L ATF4 ATP1B3 B2M BAG3 BAZ1A BCAS2 BCLAF1 BIRC3 BRD2 BTF3 BTG1 BTG2 BZW1 C12orf57 C6orf62 CACYBP CALM1 CAPZA1 CCDC59 CCL4 CCL5 CCND2 CCND3 CCNH CCNL1 CCR7 CCT3 CCT4 CD2 CD247 CD27 CD3D CD3E CD3G CD44 CD47 CD48 CD52 CD53 CD55 CD69 CD7 CDC37 CDC42SE2 CDKN1B CEBPZ CELF2 CHD1 CHD2 CHMP1B CHORDC1 CIB1 CITED2 CKS2 CLEC2B CLEC2D CLK1 CMC1 CNBP CNOT6L COMMD6 CORO1A CREM CSNK1A1 CSRNP1 CST7 CTSW CXCR4 CYCS CYRIB CYTIP DAZAP2 DDIT3 DDIT4 DDX17 DDX18 DDX21 DDX24 DDX3X DDX5 DEDD2 DHX36 DNAJA1 DNAJB1 DNAJB6 DNAJB9 DNTTIP2 DOK2 DUSP1 DUSP10 DUSP2 DYNLL1 EEF1A1 EEF1B2 EEF1D EHD4 EIF1 EIF1AX EIF1B EIF3A EIF3E EIF3F EIF3G EIF3H EIF4A1 EIF4A2 EIF4A3 EIF4B EIF4G2 EIF5 EIF5B ELF1 ELOC EML4 EPC1 ETF1 ETS1 EVI2A EVI2B EVL EZR FAM133B FAM177A1 FAM53C FAU FCMR FNBP1 FOXP1 FUS FXR1 FXYD5 FYB1 FYN G3BP2 GADD45A GADD45B GCC2 GIMAP4 GIMAP7 GLA GLIPR1 GMFG GNL3 GNLY GOLGA4 GOLGB1 GPBP1 GPR18 GPR183 GPR65 GPSM3 GSTK1 GTF2B GTF3A GZMA GZMH GZMK H2AX H2AZ1 H2AZ2 H3-3B H4C3 HBP1 HCLS1 HCST HEXIM1 HINT1 HLA-A HLA-B HLA-C HLA-E HLA-F HMGB2 HNRNPA0 HNRNPA1 HNRNPA2B1 HNRNPAB HNRNPC HNRNPDL HNRNPF HNRNPH1 HNRNPH3 HNRNPK HNRNPM HNRNPU HSP90AA1 HSP90AB1 HSPA1A HSPA1B HSPA5 HSPA6 HSPA8 HSPA9 HSPD1 HSPE1 HSPH1 ICAM2 ICAM3 ICOS ID2 IDI1 IDS IER2 IFITM1 IFNG IFRD1 IL2RG IL32 IL7R ILF3 INTS6 IRF1 IRF2BP2 ISG15 ITGA6 ITGB2 ITM2A IVNS1ABP JAK1 JAML JUN JUNB JUND KDM6B KIF5B KLF2 KLF6 KLRB1 KLRD1 KMT2E KPNA2 KRT10 LAPTM5 LAT LBH LCK LCP1 LDHA LDHB LEPROTL1 LIMD2 LRIF1 LRRFIP1 LSP1 LTB LUC7L3 LUZP1 MBNL1 MCL1 METAP2 MORF4L2 MPHOSPH8 MRFAP1 MRPL1 MRPL18 MYADM MYCBP2 MYLIP MZT2A N4BP2L2 NABP1 NACA NAF1 NAMPT NAP1L1 NASP NBEAL1 NCOA7 NCOR2 NDRG1 NELL2 NEU1 NFKBIA NFKBIZ NKG7 NKTR NOP53 NOP56 NOP58 NPM1 NR3C1 NR4A1 NR4A2 NR4A3 NSA2 NSD3 NSMCE3 NUCLEOLIN NUFIP2 NXF1 OCIAD2 ODC1 OFD1 OSER1 PA2G4 PABPC1 PAIP2 PAPOLA PCF11 PCM1 PDCD4 PDE4B PGK1 PIK3IP1 PIK3R1 PIM2 PIM3 PLAC8 PLIN2 PLK2 PMAIP1 PNISR PNN PNPLA8 PNRC1 PNRC2 POLR1F PPIG PPM1K PPP1CB PPP1R10 PPP1R15A PPP1R2 PPP2CA PPP2R5C PRDM2 PRMT9 PRP4K PRPF38B PRPF40A PRRC2C PSIP1 PSMB8 PSMB9 PSME1 PSME2 PTGER4 PTGES3 PTMA PTP4A1 PTPN7 PTPRC RAC2 RACK1 RAD21 RAN RANBP2 RAP1A RASGEF1B RBBP6 RBM25 RBM39 RBM8A RBMX RCSD1 REL RESF1 RGCC RGS1 RGS10 RGS2 RHOH RIPOR2 RLF RNF139 RNF149 RNF213 RNMT ROCK1 RORA RPL10 RPL10A RPL11 RPL13 RPL13A RPL14 RPL15 RPL17 RPL18 RPL18A RPL19 RPL21 RPL22 RPL22L1 RPL23 RPL23A RPL24 RPL26 RPL27 RPL27A RPL28 RPL29 RPL3 RPL30 RPL31 RPL32 RPL34 RPL35 RPL35A RPL36 RPL36A RPL36AL RPL37 RPL37A RPL38 RPL39 RPL4 RPL41 RPL5 RPL6 RPL7 RPL7A RPL9 RPLP0 RPLP1 RPLP2 RPS10 RPS11 RPS12 RPS13 RPS14 RPS15 RPS15A RPS16 RPS17 RPS18 RPS19 RPS2 RPS20 RPS21 RPS23 RPS25 RPS26 RPS27 RPS27A RPS28 RPS29 RPS3 RPS3A RPS4X RPS5 RPS6 RPS7 RPS8 RPS9 RPSA RSL1D1 RSL24D1 RSRC2 RSRP1 RUNX3 SAFB2 SAMSN1 SAP18 SARAF SATB1 SBDS SCAF11 SDCBP SELENOK SELL SERBP1 SERINC1 SERP1 SERPINB9 SERTAD1 SF1 SF3B1 SFPQ SH3BGRL3 SKIL SKP1 SLC25A3 SLC2A3 SLTM SMARCA5 SMC4 SMCHD1 SNRPB SNRPB2 SNRPD2 SNRPG SNU13 SOCS3 SOD1 SOD2 SON SPOCK2 SPRY1 SPTY2D1 SRGN SRRM1 SRRM2 SRSF10 SRSF11 SRSF2 SRSF3 SRSF5 SRSF7 SSR2 STAT3 STK17A STK17B STK4 SUB1 SYAP1 SYNE2 TAF1D TAF7 TAGAP TANK TBC1D10C TCF7 TCP1 TERF2IP TGFBR2 TIPARP TLE4 TLE5 TMA7 TMEM123 TMEM243 TMSB4X TNFAIP3 TNFAIP8 TNRC6B TOB1 TOB2 TOMM7 TOP1 TOPORS TPR TPT1 TRA2A TRA2B TRAF3IP3 TRIR TSC22D3 TSHZ2 TSPYL2 TUBA4A TUBB4B UBA52 UBB UBC UBE2B UBE2D2 UBE2D3 UBE2S USP15 USP16 USP36 UXT VAMP2 VAPA VPS37B WDR74 WIPF1 WSB1 WTAP XBP1 XCL2 XRCC6 YME1L1 YPEL5 YTHDC1 YWHAZ ZC3HAV1 ZFAND2A ZFAND5 ZFP36 ZFP36L2 ZNF207 ZNF331
Column: Table_1.xls-Supplementary_table1-GeneName
Caption: patients with PTC were collected and fixed in 10% neutral formalin for immunostaining ( **Supplementary Table 1**)  Click here for additional data file

Paper: PMC8591202
